Paper: PMC12323217
Gene lists read by software from the paper's tables and supplementary files (Rummagene). Names were converted to human gene symbols, whatever the organism studied; row order is not kept.

Column: 13023_2025_Article_3783.nxml-Table_3-Gene
Genes (11): GYS2 G6PC1 PYGL SLC37A4 GBE1 C4B FUT1 PHKG2 AGL PHKB PHKA2
